Paper: PMC12169791
Gene lists read by software from the paper's tables and supplementary files (Rummagene). Names were converted to human gene symbols, whatever the organism studied; row order is not kept.

Column: mmc5.docx-0-Gene
Genes (10): ALDH1A3, GAPDH, PTPN14, LGALS3, CMPK2, FYCO1, MYT1, EFHD2, ASMT, PIGL
